Paper: PMC7041199 (part 1 of 3)
Source: Rummagene, which extracts columns of genes from supplementary tables. Genes are given as human symbols even where the study used another organism, and not in the table's order.

Column: 12974_2020_1745_MOESM2_ESM.xlsx-hsa-miR-193b-3p-Gene_ID
Caption: Additional file 2
Genes (1609): GABBR1, C8orf74, WDR59, SLC16A6, USH2A, IGF2BP1, EEFSEC, ZIK1, DNAJC13, SLC30A8, TVP23B, OGG1, ZRANB3, TMEM120B, FYTTD1, SYNPO2L, TCTN1, POLR1F, DKC1, AQP7, CNGA4, BEND7, PCCB, SLC66A3, RPL37, TADA2A, MCCC1, PSMD11, PAK4, SREK1, POLDIP3, SLC1A1, ZNF398, ZDBF2, CLN8, BDKRB1, MUC12, XPNPEP1, NSF, CBX7, LRRC8A, MARCKSL1, ICOS, SH3TC2, SUDS3, TTC19, ENTPD4, KLC1, PTDSS2, GFM1, PHF6, DEF8, TLN2, CCDC163, NUDT21, LMO4, CWF19L1, ATXN3, DYRK4, P2RY11, EYS, SERF2, ENPP1, FGD4, RPAIN, LNPEP, GPHRB, RNF175, TNFAIP8, SERPINB8, PEX12, PROB1, DRC4, DDHD1, FBXO30, ANAPC15, SCN1A, SLC9A7, CRK, TMEM214, ZHX3, PLEKHA5, TSPYL5, STK3, USP6, OR9H1, C3orf62, EIF3L, CLEC10A, CPSF7, F9, TARBP2, IGSF3, EPB41L4B, SLC30A1, AVPR1A, ACTG2, DISC1, NHSL2, AFF4, NF1, TMC8, NUDT19, TENM4, TGFBI, FMN1, CD34, DGAT1, AMOTL1, CLCF1, ZNF322, SLC2A13, ATF5, GPR20, HEYL, BSCL2, TMED10, CLTC, DYRK1A, USP28, ZNF318, ROS1, NOS1AP, AIMP2, BBX, SMIM14, FHDC1, FRMPD4, CHST3, HACD1, DUSP7, ZNF546, PPA2, TNFAIP1, PDP2, AGPAT1, TAOK1, PLA2G4D, MAP1S, CCDC28A, C3orf70, ZBTB39, ANO10, ILF3, PACSIN3, NAA16, CAMTA1, TIMM8B, LAMC1, CPT2, LAMTOR1, ATM, SCYL3, ECD, DOK6, PRDM6, CCDC50, PLCB2, ATOH8, WDR6, SEPTIN6, IBTK, HUS1, SNCAIP, LPCAT1, PARP16, RTL5, BDP1, MLH3, RPS28, ZNF783, IGFBP5, CCNC, BAG1, RNASEH1, TXLNA, VNN2, NRIP1, NET1, PPTC7, STMN1, CCDC88A, HEATR6, ANKRD9, TNRC6B, MTX3, SHMT2, POLR3A, CHRNA7, C4orf36, MECR, AP1G1, PTDSS1, BRPF1, INPP4A, ATP6V0A1, SNX1, GEN1, C1orf50, MAPK10, SERGEF, NOVA1, MSANTD2, ATP10D, LUZP4, VKORC1L1, FLRT3, TMEM216, C19orf44, MORN1, PHF24, GNAO1, PTCD3, LRRC55, RSF1, PIK3C3, PIWIL4, LSM8, NCOR1, GGA2, ZSWIM9, ADARB1, ADTRP, EIF5B, HAVCR2, YWHAZ, CD300E, ETV6, GRHL1, SLC35D2, SETD7, PYCR3, CAB39, ZNF681, CXCL2, STX5, ATXN7L2, HGH1, GPR26, C6orf132, TEPSIN, RPGRIP1, LIAS, CT55, IER5, DNAJC24, COPS3, RIC1, PHAF1, KANK2, BCL2L2, ATP8B3, SPATA33, TM7SF3, ISLR2, LONP2, TANC2, RUSC1, RC3H2, ZNF385B, SRSF6, UBAP2, MBNL3, GALNT10, ADPGK, GPR108, WIPI2, MGME1, SLC23A2, ARID1B, DDX43, CHST9, LOC102723475, NOC2L, HM13, RBM5, CSNK1D, MYO5A, C12orf76, PDLIM2, STKLD1, DLG1, CXXC4, PKM, CEP43, ARL4C, E2F6, ZNF618, CMIP, PLAUR, CDK10, COX7C, ACER3, TREML2, TVP23C, DLST, NUP133, MGAT4A, FAM221B, RFC2, SPIRE1, CMC2, LRP6, FAM78B, ZNF25, MYLK3, SLC39A11, MDH1B, CDYL2, CLEC2D, ATG10, HSPA14, TRAP1, RORA, TTC39B, STX16, NELFE, AFAP1, NPHP4, ARHGAP30, DIPK1A, INPP5F, CASK, LCOR, GPR137C, TIA1, NT5DC3, AJUBA, GRHL3, RIMS3, CYP11B2, ITGB1BP1, DGKH, ZNF277, KBTBD7, RTN4RL2, LIMCH1, ZNF562, SUPT4H1, PTAR1, RPGR, FEN1, MED13L, SAFB, NUDT14, STARD3, C1GALT1, TNS1, ZNF710, PDIK1L, HYPK, MSI2, CYP20A1, CYP27A1, GAS1, ARID1A, GABARAPL1, UGT3A1, ELOVL6, PRNP, TG, ZC3H11B, PLCB1, BHLHE41, BAK1, TNFRSF21, EEF2K, ARL6IP6, ZYG11B, HOMER2, TIMCC, ASPRV1, TMEM38A, COX11, NECAP2, ST8SIA4, SULT4A1, SLC35E1, NODAL, SFT2D2, NPC1L1, TXNRD2, STX3, USP54, NUFIP2, ANKFY1, PLXNA2, SSBP2, B3GNT6, MARVELD1, TTC6, NEBL, BCOR, P2RY2, FAM168B, DYRK2, DCN, SPATA20, ZNF736, NTRK3, CLDN19, SLC31A1, LVRN, OLFML3, SYMPK, KDM8, HAUS8, EIF4B, GPR78, IDS, EVA1C, NCAPD2, OAS2, ASPHD2, PIAS1, ZNF665, LONRF2, PITPNC1, RHOXF2B, CCNG2, SCP2, PCM1, ZNF582, RBM12, RNH1, OR6N1, IRF2BPL, ABCA7, TBL1XR1, CARF, TRMT2A, METTL26, SYT16, MSH2, EPHA5, GNB1, KCNA7, THNSL1, EXD3, NME1, CRYZL1, CACNA1D, USP53, NRSN1, OR1C1, IL4R, CBX5, TWF1, CYFIP1, CHTF8, ARHGAP32, CHCHD10, SYNJ1, CLNS1A, RTF1, RUNX1T1, CTAG2, GABRE, SUFU, SIN3A, RTL9, CEP63, SLC7A5, OR5A1, ADSL, TMEM39A, GPANK1, KCND3, DENND2B, STEAP2, TMEM135, MPI, COG4, PLEKHO2, TAF5L, OTOP2, RGS9BP, ERFE, NFASC, ABCA9, MOK, CALU, USB1, FBXO16, SPA17, CTNND2, TCEA2, ARSD, KLHL15, LAMA4, KLHL33, MRPL22, TCP11, METTL15, SEC16B, RAD51, EML5, IQSEC2, COQ4, KCNT1, ZFYVE26, TSTD2, GUCD1, GABRR2, SH3GLB1, VAT1L, APOA2, RMDN1, TMEM79, GPR27, PCSK6, LRATD1, SCIMP, SYN1, DRC1, GTF2H3, CLYBL, AGBL4, KCNE5, SPATA7, CAPRIN2, YIPF4, CTAG1A, LOXL2, TAF7L, NUP93, OR56A1, FAM131B, ANKZF1, CLIC1, SLC6A6, RRAS2, CTTNBP2NL, ERBIN, DBN1, ANPEP, DEK, SERAC1, PLEKHO1, SAP30L, FGF1, VAMP8, CNOT12, CLOCK, DEDD2, PHETA2, ADRA2B, CCDC97, ANKRD13A, RHOXF2, SGMS1, ST6GALNAC3, FAM20B, GSTM3, TRIP6, WSB2, CHRNB1, ARHGEF12, NEURL4, CSTF1, GANC, PPP2R5C, CACNA2D2, BTRC, C6orf118, CLEC17A, ATG12, YME1L1, LILRB3, MGAT3, IDH3A, LCMT2, CC2D1B, ZBTB40, GPHRA, MBLAC1, BEST1, MAP7D3, SLC15A1, SRSF3, SLFN5, PRR14L, SNX27, SEC22C, YY1AP1, SLC9D1, HYOU1, MON2, PGAP1, TRNAU1AP, ARB2A, ZC3H6, DAW1, TIMM22, PTPN21, GCLC, GOSR1, TNXB, ATG7, TMBIM4, SMG6, ZIC3, RBM45, ARID3B, BCL11A, TRAIP, SPATA13, SOCS3, MRPL42, CTAG1B, ELP4, CA6, ACOT11, DENND1A, CCDC32, RAB27B, PAK3, SPECC1L, FANCD2, RACK1, MON1B, MPPED2, KCTD20, ADAMTS2, FXR1, RPL27A, PCYOX1L, GPALPP1, OPHN1, FAM53C, MED14, H2AJ, SPNS3, ZNF431, LONRF1, RGMA, PER3, PEX13, ST3GAL4, CDH7, CYTH1, SEZ6, SGCE, ALDH4A1, DHRS7B, CCDC85C, FCHSD2, RDH16, TMEM184C, NAP1L1, MB21D2, SERHL2, SLCO1A2, ABCC5, RALY, RALGPS1, HPCAL4, BMPR2, ZNF71, C19orf47, FLT3, ERBB4, NAGA, KDM6A, NTPCR, DMAC2, RABGGTA, TTC5, DACT3, NEDD9, PDXK, RBMXL1, SLC22A23, ASAP2, PROCA1, FAM120B, TADA3, LCORL, WDR48, LRP8, TPST2, FMO1, MAGEA12, PRR15L, MTARC1, KIAA1549L, CALHM1, KCTD7, ZNF792, TK2, KBTBD8, MORC4, ZBTB6, MDH2, RSPH10B2, EIF3F, ST6GALNAC5, RNF146, UNC119B, NSFL1C, TPP1, SORCS1, ANKLE1, ZC3H12D, SFXN1, MRTFB, ATF6, NOP14, PLEKHA2, FLRT2, LRP4, ZNF248, ARNT, OR2B11, GPR61, CCR9, BCAP29, UBE2L6, CERS1, TMEM52B, MED26, HEMK1, ALOX5, MTMR12, PRDM11, SS18L1, KRT33B, TNFSF15, SULF2, ATP8B2, CNTN5, MARF1, NF2, UQCC5, CCDC90B, CAMK2N2, PLEKHB2, TNFRSF1B, DCAF4L2, CDC42EP4, KCNH1, NOP9, PARVB, PPP4R1, GPR176, FAM114A2, TEKT1, SOCS2, PARD3B, FURIN, B4GALNT2, NFKBIE, NSD1, KIRREL1, ABHD16A, RABGAP1, SLC20A2, METAP1, TTPAL, ARFIP1, IRF3, ZNF395, FUNDC2, SH3TC1, RHAG, SENP5, PLD3, PPIF, SEC16A, NUDT3, DPY19L1, MAGEA6, RILPL2, DNPEP, SMIM35, SAYSD1, MOBP, CLN5, DNAAF4, TM4SF1, NIPAL2, ABCC3, MYO18A, MDM2, FARSA, SAAL1, EXOSC9, SMYD5, DERL2, SMUG1, BICRAL, VN1R1, TRIM62, MAP3K1, OR2V2, CDH5, GALNT14, ETV5, NUDT12, ADAP2, PDPR, HLA-DQA1, CANT1, CDC14B, NUP58, ABCB8, POU2F3, ABHD18, RAD51C, PIGN, WIPF2, JADE3, MAGI2, MICOS10, INTS14, NPIPB5, MMP19, BCL6, AHCYL2, DDX4, TNFRSF8, GLCCI1, BPHL, ZDHHC3, GMEB1, EPN3, KCNE1, SLC25A45, ZNF181, KDM2A, SCO2, MFGE8, CCDC127, STPG1, KDM5C, TCEA1, TSC1, PLAG1, STK35, POC1B, PSMA5, IPO5, POGK, ARHGEF15, SLC39A1, ARFGEF2, SON, BEND4, KCTD16, HBS1L, AGFG2, UTP14C, MAX, SIAH1, ARMC1, KLB, RBM39, SRSF2, WDR19, ITSN1, ENAM, SLC6A13, WDR55, PCDH1, EFEMP1, CYP2S1, KLK4, SSH1, GLDN, RHOH, CDC45, UTP4, PFKFB4, LTO1, ZNF596, TBL2, FOCAD, BLOC1S1, OXNAD1, PPM1F, SLC6A20, TGOLN2, PTRHD1, BBS2, MMP8, EXPH5, PGM3, PCSK2, PHF3, EIF2AK2, FGF19, WDR7, DCP2, PANK1, RBM24, MKLN1, MRPS9, PREB, ATF7IP2, KHDC4, NAA50, FBXO25, EARS2, C5orf63, KLRD1, DNM3, HACE1, FBXO2, ENDOD1, ZNF225, TCF23, DIO1, NAALADL2, DDX56, NFATC3, LETM2, TRAK1, WFDC8, ACSM5, SLC17A1, BSND, DDX19B, VWA5B1, CCN4, MDK, OR2C3, HACD2, MAP3K3, DKK2, FAM117A, NPAS4, RFWD3, HSF1, MXD1, SIRT7, WDR81, SFSWAP, BOD1, CRKL, SPN, HSBP1, DOK3, ATXN1, KCNC2, MESD, SLC5A3, TLE4, BUB3, PEAK3, VEPH1, H4C8, ZNF780B, SBK1, CX3CR1, FAM162A, MSH5, IMMP2L, RIMBP2, LZTR1, G6PC2, SKA3, SLC31A2, MUTYH, ARHGEF6, KCNMA1, TBC1D26, ZCCHC2, STAP2, UGGT1, PPAT, SERPINE1, FARP1, ACSF2, SLC35E3, VWDE, DIO2, YIPF3, PSEN1, SCARF1, PPARGC1A, RPS21, DAO, ZNF510, UNC13B, CBR4, ACSF3, POMK, CRTC1, ARPC5, SEMA4F, ARHGEF37, CDH8, PITPNB, MATCAP2, DNAJB1, STK11IP, ALDH2, JOSD1, C10orf95, EAF1, PLXNC1, C10orf53, ACSL6, ETV1, SNRPB, ZNF180, RSRC2, SRRD, ERAP2, NNAT, PSRC1, HJURP, MPO, MAGEA3, DEPDC1B, CDH11, ADAMTS13, CDK9, VASH1, NAV3, GP6, ARHGEF33, ING1, CNOT2, RNF8, CDIPT, EIF2S1, CYP2C19, ANKRD54, IL22RA1, ANKS6, UCP3, PPFIBP2, LIG3, RETREG2, ASXL3, TMPRSS13, COL4A3, USF1, SIAE, VPS33B, GLIPR2, TRIM25, ZNF365, DRAXIN, P2RX6, ATRN, HEBP1, C5orf22, LRTM2, RTTN, NAV1, DAAM2, SP140L, CNTN2, PDE1A, LDAH, PHC3, ACSS1, PARP3, EPS15L1, ANAPC1, NT5E, EDEM1, ZBTB25, C17orf58, LHX4, FMO3, DCAF7, OLFML2A, KLRG2, PDE1C, MYO18B, TET3, ENTPD1, GRB7, KRAS, MRPS18B, FAM216A, TRAF1, MAGEC3, LILRA6, RYBP, TSPAN17, ASB11, NLE1, MYCN, USP13, SAP30BP, ZNF346, USP50, DENND5B, OSM, UBR3, HOXD13, LAMP2, ROPN1B, PDCD2, GART, ZBTB38, SYPL2, WWP2, CALM1, HHAT, PTPRU, GSG1L, DPAGT1, ING5, NSRP1, SF3A1, ZZEF1, U2AF2, EN2, CHD1L, TRIM27, SLIT1, SLCO2A1, XCR1, HLCS, ITGA5, PTTG1IP, C1orf74, TSEN54, RAB36, CAVIN4, PRSS12, NDUFV1, RNF144B, OR7C1, SBSPON, UBA52, PLEKHD1, GTF2H2C, CNOT6, GCNT2, HNF1A, DOCK7, AKAP4, CPM, VPS26C, SOX12, BRD3OS, VAPB, SEPTIN8, NIT2, ZSCAN29, SYT17, ETF1, EIF4ENIF1, GOSR2, AAK1, NOMO3, EFHD1, SLF2, BNIP3, SFMBT2, PSD2, ATOSA, RETSAT, PLAU, CIAO2A, HHLA1, ITGB5, TOGARAM2, ENPEP, WDFY2, SLC35F3, SNRPD3, MPIG6B, STK24, PAG1, UBN2, CRIPTO, KCNH8, TMEM245, AADACL3, RAP1GAP2, MOCS2, HNRNPUL2, ZNF746, CD99L2, MGAT4C, NQO2, RTKN, KCNJ6, PWWP3A, PIGA, PTPN9, CKAP2L, NSD2, PTPRA, SCRG1, ABI2, ZNF814, AP2M1, CCND1, HEG1, PAIP2B, STARD7, UPRT, PDK1, ARHGEF9, TNRC6A, CNOT7, BZW2, CADM1, ZBED6, CD164L2, MTREX, SLC35E4, MICAL2, TRAPPC5, ANKRD36B, TRAFD1, IPO9, DOC2B, A1CF, CHRDL2, SERINC5, PPIE, RUBCN, SP4, FAF1, SLC6A19, ZNF37A, ALG2, ZNF576, IFI44L, MYRIP, ANKRD30A, KIT, SKP1, SLC38A12, MAPK8, DYNLL1, NOL4L, LAMC2, RAPGEF6, HECW1, FAM135B, NOL8, SHISA9, CATSPER4, RIPK2, ZNF26, SLC30A9, KICS2, AQP2, C1orf122, DECR1, HMGA2, DCUN1D4, TCF4, IDE, H4C9, SRA1, KATNBL1, SSU72, LAS1L, EVC2, MCL1, IFIT1, LPP, CD160, TMEM150B, LPAR3, CSDE1, GSDMD, CLSTN1, CNKSR3, ZSWIM5, USP7, ELMO2, FAM219B, PLXNA4, SNX18, TGFBR3, BCL2L10, MRRF, REST, CCSER2, INPP5B, TMEM106B, RFFL, SPDYE4, NUMA1, PPIL2, LYSMD4, ADH6, B4GALT1, BRCA1, SYTL5, FBXO22, ZNF559-ZNF177, MBTD1, IPO4, GARS1, B3GAT2, ST13, SYNM, SEPTIN3, CST6, CHST6, TANGO2, TMED3, SIGLEC15, EFNB2, MTHFD1, LMBR1, MED21, C14orf132, FAT4, PIAS2, GABRB2, TMEM150C, NRDE2, SKAP2, TPM2, LUZP1, SMC1A, TBC1D20, OLFM1, TNFRSF10B, ARMC6, NT5M, PPP2R3C, RPS29, IFT88, SPC24, PLCH1, MAGEA2, DOCK2, PSMF1, RTN4IP1, MMP16, EIPR1, TLCD5, PPIL6, LHCGR, PPP1R16B, ADAMTS4, GLS2, KIDINS220, SVEP1, RAB22A, CYP4F8, CLTCL1, ABCB10, HAPSTR1, CDK2, RAMP3, AVIL, NUP50, CORO1C, IL4I1, FOXO4, ADD2, CIMIP5, MUC5AC, HSH2D, IFT56, GRIN2C, ABRAXAS1, DMXL2, CPNE4, ME2, NOTCH2, DCUN1D2, SPOPL, KDM7A, WDR41, FAM241A, SCNN1B, IRS2, RASGRP1, MMP14, SLC29A1, IREB2, DNAJB7, SOS2, RALGAPB, ACAD8, SLC5A12, THSD7A, METTL22, MRNIP, HVCN1, KLK10, MTF1, RBSN, IRF1, ADGRE5, POLR2E, PRLR, DESI1, GABRB3, JMY, RAPGEF5, LRRC14, ZC3H11A, ADAMTSL3, CDCA3, SCN2B, AMBP, ATG14, SLC10A6, SLC37A3, TTC9, AGTPBP1, LIMS1, AREL1, PLEKHG4, SLC25A41, ARHGAP22, MYH11, HOXD12, DRP2, KCNQ5, CEP41, TERF2, RHPN2, GID4, SMAD2, KCNQ3, CBX3, RNF7, RPN1, PLEK2, PRTG, CBX2, ALKBH5, PMAIP1, ALDH7A1, TMCO1, SSTR3, CHEK1, PTBP1, PYROXD1, CLPB, RAB3B, SLC39A5, SMLR1, PSG4, WAC, UNC5B, HOXD8, IRF6, DERA, FCGRT, USP40, URM1, PHLDA2, RAP1A, NIPA1, IQCF1, DENND11, IFNAR2, DDX5, CELF4, DDX17, HELZ, MPRIP, TCF7L2, DHX8, MAF, CD244, ZC3H10, UACA, SLC24A4, APLP2, STING1, HLA-DOA, CDC50B, MFN1, WEE1, GLB1, INO80D, MKS1, DNAAF10, SPSB2, FUZ, DCTN5, CTDSPL2, OR2G6, ZNF276, PBX1, FBXL17, PARP15, TMEM41B, RYK, UBP1, CMTM7, DOCK8, UBFD1, RSPH10B, ATP5PB, PLAA, R3HDM1, GDF11, ZMAT3, RICTOR, C1QBP, ESYT1, XAF1, SPIN2B, TARS1, SQSTM1, PCDH12, PPP6R1, ADCY2, ARIH1, SCAF11, BAZ2A, CCDC14, MAP3K4, P2RX5, NRXN1, BCL2L13, FIBCD1, NXF3, CAPN8, MAST4, TGFB2, SOHLH2, NSG2, ATG4B, CRB2, DLG2, LOXL1, ATP11C, GRB10, RUFY2, RELT, TAPT1, CEP83, TMEM25, IL17RD, ANGPTL4, SLC5A11, ERC1, PIH1D2, BBS1, TP53INP1, ADGRV1, RTN4RL1, ATP6AP1, CSRNP3, KCNJ2, VAV3, STARD4, GPC6, APBB3, EIF2AK1, CALB1, ZNF33A, C1QC, ZNF891, CASR, HDAC3, RABEPK, HECTD3, GREM1, CDC50A, BNIP2, PXYLP1, MYSM1, LGALS3BP, CECR2, TTC31, TATDN3, RNF141, SPPL2A, ENPP7, CLK4, PDE4D, ZBTB5, PDRG1, OSMR, AADACL2, RSL1D1, CAPRIN1, CGNL1, ZBTB44, XPR1, CNBD2, PCDHGA6, LYRM2, ITPRIPL2, CKMT1A, TMPPE, SYT14, FAM20A, MED6, TSC2, DDN, BTNL2, COMMD9, GALR1, FAM161A, KAZALD1, SLC6A12, ONECUT3, KPNB1, WDR82, FLI1, CNBP, DCAF17, TBC1D28, MOSMO

Column: 12974_2020_1745_MOESM2_ESM.xlsx-hsa-miR-193b-3p-Symbol
Caption: Additional file 2
Genes (1610): BEST1, RAP1GAP2, XAF1, DPY19L1, ATP8B3, HYOU1, ZBTB25, CYP11B2, TNXB, LIG3, BDKRB1, TENM4, PCCB, CCDC14, TNFAIP8, GLS2, SCP2, TMEM150B, ETF1, PROCA1, SCIMP, LHX4, BCL6, RSRC2, STARD3, RACK1, NAV3, RETREG2, F9, RNH1, IDE, WDR6, FUZ, SFMBT2, GABRB2, AMOTL1, PLAUR, AFAP1, FAM120B, SPATA20, NSF, GABRE, NDUFV1, STK3, CASK, TTC5, NSRP1, HUS1, BMPR2, ADH6, CTAG1A, SLFN5, FBXO30, OR2G6, DEPDC1B, MBTD1, SEC22C, SYT14, NSG2, HEBP1, PPP1R16B, CAB39, UGGT1, ADSL, EIF2S1, FARP1, RTN4RL2, MYLK3, UBR3, ZBTB44, LONRF1, USP54, ZCCHC2, DNAAF4, ANKRD36B, ASPRV1, SERPINE1, MGAT4A, CBX7, METTL26, RPS21, WWP2, STPG1, SYN1, HACD2, MAP3K3, G6PC2, AGFG2, SPC24, RICTOR, SLC23A2, MED14, ZNF431, GOSR1, TIMM8B, RILPL2, ASB11, CDC45, TXNRD2, TRAPPC5, SORCS1, SLC38A12, FAT4, HELZ, TNFRSF1B, DLG1, ABCB8, KCNE5, NFATC3, HEG1, PSD2, ALOX5, CYP2S1, PSRC1, GANC, BRPF1, CHST6, TMEM52B, ABCA7, TMEM135, RC3H2, RAP1A, GCLC, BAZ2A, MAP3K1, GRIN2C, FAM168B, TMEM150C, PPIL2, KIT, TMCO1, LAMP2, ST8SIA4, SYPL2, OR7C1, SAYSD1, PMAIP1, KAZALD1, RHPN2, DGKH, TATDN3, SIAE, BTRC, C1orf122, TMEM41B, SLC6A20, TLE4, RBMXL1, R3HDM1, SPN, GID4, PDRG1, LAS1L, ATF7IP2, ETV6, HLCS, YY1AP1, EAF1, VAT1L, SBK1, TNRC6B, KCNE1, SQSTM1, WDR7, SLC39A11, RAB36, GPR20, DGAT1, INPP4A, ACSF2, COMMD9, PHETA2, MORC4, FIBCD1, SERPINB8, SPSB2, ERBIN, WFDC8, KIDINS220, DMAC2, ZNF665, BZW2, PHF3, CDYL2, USH2A, BSCL2, MAGEA6, TMEM184C, CBX3, WDR59, AKAP4, KLB, DAAM2, MESD, MAGEA2, HECTD3, TTC39B, TM4SF1, ARID1B, SLC31A1, NET1, DOCK8, DCUN1D2, RNF7, RABEPK, GLCCI1, PARP3, CLN8, INPP5F, RSPH10B2, SLC30A8, EFNB2, MAGI2, RBM24, AP2M1, ALDH4A1, SOCS2, PFKFB4, MAGEA3, ACER3, HSPA14, DOK6, LRRC8A, NUP58, SIN3A, AGBL4, USP53, RBSN, H2AJ, DDX17, SP4, SMC1A, SLC35E3, PIGN, PHF6, DOCK7, PLAU, UNC13B, ZNF365, EPS15L1, SMYD5, DEF8, HNF1A, TSPYL5, CTTNBP2NL, BEND4, TGOLN2, ZSWIM5, OGG1, LRTM2, ADAMTS2, PLEKHG7, RSL1D1, RBM39, U2AF2, RGS9BP, NRIP1, GPR26, ASPHD2, GPANK1, TTC31, OSM, BHLHE41, ARHGEF12, SLC9A7, PTPN21, MKLN1, EPB41L4B, KCNQ5, ZBTB6, LCOR, FEN1, VWDE, MDH2, TMC8, SUDS3, OR5A1, CHST3, LIMS1, THNSL1, ANAPC15, ZNF225, CALHM1, DDX4, YME1L1, NQO2, TET3, JADE3, RPGR, DDHD1, DERL2, ROPN1B, PSEN1, MCL1, SUFU, RGMA, VNN2, TANGO2, NLE1, FAM135B, ANKFY1, IFNAR2, DKK2, METAP1, RYBP, RPL27A, RELT, ANKZF1, GNB1, ING5, RIMBP2, ANKRD13A, MAF, CDK2, LYRM2, ATG7, ZNF582, RETSAT, OXNAD1, CYFIP1, CCNC, TWF1, SAFB, ARFIP1, FAM221B, ACOT11, ZNF681, LUZP4, PITPNC1, SETD7, CRIPTO, ADAMTSL3, NECAP2, RAB22A, CD164L2, RPGRIP1, MYCN, CASR, KLK10, RAMP3, STARD7, PAK4, XCR1, C1QBP, SIRT7, SAP30L, DLG2, DIO1, TMEM79, CLIC1, EVA1C, ZNF891, MARCKSL1, CAMK2N2, ADAP2, ANKRD9, SLC2A13, TNFRSF10B, SOCS3, ETV1, DRAXIN, ABRAXAS1, CHTF8, POMK, AIMP2, EIF4ENIF1, SLC25A45, UBE2L6, ONECUT3, ASB3, CCR9, IDS, RBM12, NAGA, DAO, IFT56, UNC5B, PLEKHA5, EXOSC9, RASGRP1, ZHX3, TXLNA, MED26, NOMO2, CCNG2, PDIK1L, STK24, CTAG2, DYRK4, TRAF1, DACT3, BCL2L13, DOC2B, RTL5, PLEKHD1, CLN5, CD99L2, CSNK1D, TBL1XR1, CNKSR3, ATG12, MPRIP, ZNF25, CDC50B, KCTD16, IL22RA1, FBXO16, PAK3, SLC9D1, B4GALNT2, ZSWIM9, TNFAIP1, SOHLH2, AADACL3, LMBR1, SNRPD3, ARHGEF33, PIK3C3, RNF144B, DDX5, ZNF576, GPR137C, PRDM6, SERGEF, CCSER2, ATM, MAP3K4, MKS1, NUDT3, CTAG1B, ADGRV1, ZYG11B, UBFD1, HLA-DQA1, LVRN, FLI1, HVCN1, LTO1, GPR176, SOS2, ZNF746, CEP43, TMEM216, PTCD3, ENAM, FOCAD, RFFL, NAP1L1, PPP2R5C, PPIF, ASAP2, CBX2, KRT33B, SLC25A41, LONP2, FBXO2, PLEK2, ARID1A, CCDC90B, EPN3, VAMP8, CSTF1, PLCB1, ABCC5, KLHL33, MDK, DISC1, B3GNT6, ARHGAP32, CATSPER4, DDX19B, GART, STX3, ZNF37A, PTDSS1, DNAJC24, LAMA4, NRDE2, ATXN7L2, GSDMD, MAGEA12, DKC1, ATG4B, TTC19, PYCR3, IL4I1, H4C8, TERF2, SHISA9, RNF141, ZNF783, KIRREL1, SMLR1, CCDC97, UBA52, USP28, S1PR3, TVP23B, SLC24A4, LYSMD4, NTRK3, DCUN1D4, MTF1, BBS2, NUFIP2, CLCF1, ENTPD4, CPM, CKMT1A, NRSN1, KCNJ6, KCNH8, RNASEH1, CHRNA7, RIPK2, STX5, PLEKHA2, MCCC1, PCDH1, DERA, PARVB, JMY, MUC12, IL4R, SCYL3, MPPED2, EML5, B3GAT2, UGT3A1, DHX8, PPM1F, CHRNB1, BCOR, PPIE, HOXD8, EVC2, RTTN, TPP1, RNF146, ATF6, FYTTD1, ARPC5, ELP4, OSMR, NPC1L1, FAM53C, NUDT21, ZNF181, IMMP2L, FAM241A, MSH2, DRC1, CNBP, DPAGT1, STAP2, BNIP2, TP53INP1, TNFRSF8, LPCAT1, LOC102723475, MSH5, MATCAP2, TNS1, SHMT2, BPHL, MPO, FOXO4, TRAFD1, TNFRSF21, MFGE8, TMBIM4, MED21, APLP2, SPECC1L, TLN2, NT5M, OR2V2, EFHD1, ISLR2, ADRA2B, CWF19L1, CAMTA1, ST6GALNAC5, CNOT12, CSRNP3, AAK1, ZNF510, TRAP1, SNX1, GP6, PRLR, RORA, ZFYVE26, PTPRU, STMN1, ZBTB38, TRMT2A, TCF4, CYP27A1, AREL1, KATNBL1, GALNT14, SRA1, GLDN, EPHA5, ZNF736, MAGEC3, LRRC55, SON, ARMC6, CCDC32, TCF23, SREK1, HECW1, ERFE, SEMA4F, ME2, CAPRIN2, DHRS7B, TSTD2, TCEA1, SPATA13, NF1, YIPF4, LRRC14, MOCS2, P2RY11, SLC10A6, CCDC28A, OLFML2A, PIAS1, CCDC50, TARS1, SMIM35, USP13, VASH1, CLOCK, MTHFD1, WDR82, CRTC1, KDM6A, UBAP2, TCP11, STEAP2, ANO10, NSD2, SPATA33, FANCD2, DDX56, TMEM25, PLXNA2, PLAG1, SCO2, ADARB1, TGFBR3, GOSR2, SNX27, PDE1A, SLC22A23, TMED3, ATOH8, RALY, PTRHD1, NT5DC3, NUP133, DMXL2, PREB, SCNN1B, RHOXF2, UQCC5, BCL11A, HJURP, TVP23C, CDH5, NT5E, PSMD11, ERBB4, ZC3H11B, MBNL3, ARHGEF37, MON2, PPTC7, CACNA2D2, BNIP3, ITGB1BP1, ETV5, XPNPEP1, MON1B, VKORC1L1, PPARGC1A, ITGA5, ASXL3, MAPK10, TRNAU1AP, KCNMA1, PLXNA4, SH3TC1, RSPH10B, KLRD1, LDAH, RPS28, CCDC85C, POC1B, CRKL, CLEC17A, TMEM245, CLTC, HMGA2, IFT88, OR2C3, PXYLP1, CANT1, SLC35E1, GCNT2, CEP41, SFSWAP, FURIN, TMEM214, ZNF596, ATG10, ENDOD1, PDP2, COPS3, VEPH1, SERHL2, GPALPP1, PKM, SMG6, BRD3OS, GALNT10, KCNJ2, PTAR1, SLC35D2, ENPP7, SCARF1, MED6, RAD51, HOMER2, TNFSF15, RTN4IP1, DCAF4L2, OLFML3, CNTN5, ENTPD1, ZNF562, ABCC3, SH3TC2, UBP1, ST13, PIH1D2, CD300E, DNAJB7, LHCGR, GRHL1, KLC1, CDK10, SMUG1, CNOT7, RPN1, LNPEP, GGA2, CIAO2A, FMN1, EIF2AK2, DOK3, LCMT2, TMEM38A, EIF3F, STK11IP, RABGAP1, C17orf58, SH3GLB1, POLR2J2, PTPRA, IREB2, RBM45, C3orf70, ANKRD54, TRAK1, ABI2, BDP1, ATP11C, C5orf63, PCM1, CDC42EP4, HEATR6, METTL22, COX11, PIAS2, CNOT6, TPST2, EDEM1, NPIPB5, MICAL2, CHD1L, SLC29A1, UPRT, LRATD1, C1QC, SCRG1, PLAA, SLCO1A2, ABHD18, HHAT, CA6, NFASC, CDCA3, SLC5A11, TSPAN17, MDM2, LGALS3BP, USP40, CCDC127, AGPAT1, PPP6R1, NOMO3, UBN2, HACE1, PGM3, OAS2, PHLDA2, NOVA1, UACA, TBC1D7, CDC50A, DENND1A, CHCHD10, PLXNC1, PHAF1, DIPK1A, OR2B11, NUP93, C19orf44, CGNL1, ALKBH5, ZNF346, USF1, SLIT1, KDM7A, CD34, ZC3H6, RAB27B, HSF1, SENP5, EXD3, KCND3, BLOC1S1, ARB2A, NAALADL2, RTF1, FAM20B, MARVELD1, FAM78B, NXF3, HAVCR2, MFN1, ZBTB40, WAC, PCDH12, MRPS9, ARL6IP6, STKLD1, NELFE, PCSK2, GPR75-ASB3, IQCF1, DNPEP, SLC6A6, NUMA1, SLC37A3, CNGA4, RHAG, C10orf95, UCP3, CYTH1, KDM5C, SPNS3, DIO2, AVIL, MMP16, WDR55, TCEA2, ZIK1, C6orf118, BICRAL, CX3CR1, ZNF71, FBXL17, DCAF7, ANKRD30A, MMP8, TRIM27, ADTRP, HSH2D, PBX1, ADD2, AFF4, GREM1, SGMS1, CPSF7, NOTCH2, POLR2J3, DDX43, MRPL22, SLC39A5, ELOVL6, TEKT1, ACSF3, USP6, NPAS4, FMO1, MTMR12, SLC7A5, ALG2, SRSF3, PLCB2, ABCB10, EEF2K, AJUBA, TRIM25, DNAJB1, FAM114A2, EYS, SCN1A, NSD1, ACTG2, DENND2B, C1orf50, MMP14, PRR14L, NCOR1, OR56A1, CHRDL2, TIMM22, FAM216A, MRPS18B, SNRPB, KDM8, ALDH2, CLNS1A, CYP2C19, SPIRE1, IRF2BPL, UTP14C, TG, APBB3, MTREX, AQP7, TANC2, ALDH7A1, WDFY2, SSBP2, TMPPE, ABCA9, MPI, NUDT12, STK35, RUNX1T1, ZBED6, FARSA, PACSIN3, CELF4, DLST, MAST4, CKAP2L, SS18L1, LAMTOR1, INTS14, RHOH, NTPCR, SRRD, ZC3H11A, TRIM62, MGAT3, NIT2, CYP4F8, BSND, XPR1, IPO9, NOL8, IGSF3, SLC20A2, TTPAL, CC2D1B, TSC2, LZTR1, OLFM1, TMEM106B, CST6, VAPB, HDAC3, ZNF33A, ICOS, DYRK1A, ILF3, SLC1A1, LILRA6, LETM2, MAX, ZNF385B, TMPRSS13, LILRB3, IFI44L, COQ4, GRHL3, PSMA5, SYNPO2L, ZC3H12D, ZMAT3, RALGPS1, SULT4A1, SOX12, NOL4L, RFC2, SPATA7, CCDC88A, PEAK3, RTL9, FCHSD2, GABRR2, TAOK1, ARSD, ZZEF1, KCNT1, TSEN54, KLRG2, WDR81, RDH16, OR6N1, GDF11, CSDE1, MB21D2, FGD4, EN2, SIGLEC15, HYPK, ARMC1, POLR2E, FLRT3, MORN1, WDR19, MAPK8, EFEMP1, SPDYE4, PTPN9, NIPA1, P2RX6, HHLA1, HEYL, VPS33B, LONRF2, C6orf132, TADA2A, ZNF814, SVEP1, ADGRE5, PAG1, ZNF395, LAMC1, ZNF398, NHSL2, P2RX5, HACD1, PSMF1, KBTBD7, DRP2, CALU, SKP1, SCN2B, OPHN1, NEDD9, LIMCH1, PLA2G4D, PEX13, FAM162A, ATOSA, RTN4RL1, IPO4, PPFIBP2, HAUS8, LMO4, PCYOX1L, GPR78, LIAS, PHF24, IGFBP5, MRTFB, MTX3, DNM3, DCP2, CLPB, ECD, ARHGAP22, WIPF2, POLR1F, CEP63, ADPGK, BAK1, SSTR3, TEPSIN, WDR41, GPR61, SLC6A19, NOC2L, MGAT4C, ZNF318, SRSF2, RSF1, MARF1, MAP7D3, IFIT1, MLH3, CMTM7, OR9H1, DENND11, PARP15, BBX, ZNF277, RUFY2, PSG4, AADACL2, ARIH1, ACSS1, E2F6, CNOT2, GRB10, ACAD8, SNCAIP, HOXD12, CDH8, ATG14, SFXN1, RFWD3, PTTG1IP, AQP2, SLC31A2, PLEKHB2, VWA5B1, C1GALT1, CLYBL, IQSEC2, RYK, TBC1D20, PDXK, RRAS2, PARD3B, KLK4, METTL15, KANK2, EIF2AK1, DAW1, TREML2, DYRK2, DEDD2, NODAL, SLC5A12, CTDSPL2, PPP2R3C, ENPEP, SLC66A3, EXPH5, RIMS3, SYMPK, FMO3, GAS1, ZNF276, GMEB1, PDLIM2, SBSPON, CYP20A1, TAF5L, ZNF322, IBTK, NCAPD2, KPNB1, SSU72, CIMIP5, USB1, DNAJC13, USP50, MOSMO, BUB3, SLC6A12, CMC2, ATP8B2, APOA2, NEBL, ATP10D, MSANTD2, TRIP6, HNRNPUL2, MAP1S, PLD3, CERS1, ELMO2, TLCD5, C12orf76, CBX5, MRRF, EIF4B, FHDC1, DRC4, GPR27, BRCA1, COX7C, ANKS6, SLC16A6, CLEC2D, RIC1, RAPGEF5, MOBP, ARHGEF9, FAM161A, PROB1, DCTN5, MXD1, LOXL1, C3orf62, REST, LCORL, SMAD2, PPIL6, A1CF, SERINC5, MDH1B, KCTD20, ZSCAN29, IGF2BP1, SCAF11, IPO5, LRP4, SYT16, YIPF3, ARHGAP30, SF3A1, FAM219B, EIF5B, AGTPBP1, LPAR3, MUC5AC, CT55, AVPR1A, GSG1L, C19orf47, LPP, CCND1, TMEM39A, RUSC1, KCNC2, YWHAZ, RHOXF2B, KCNA7, SULF2, ARHGEF15, SLC15A1, CCDC163, CXXC4, TTC9, ANKLE1, FGF19, ATRN, TSC1, PAIP2B, SEZ6, CECR2, TK2, CRB2, PPAT, SPA17, EARS2, ZIC3, MUTYH, NFKBIE, CDH7, NNAT, SSH1, MYRIP, CDC14B, MYSM1, C1orf74, HOXD13, GABRB3, ST6GALNAC3, ARL4C, TAF7L, ACSM5, H4C9, B4GALT1, ZNF792, STX16, ADCY2, LUZP1, TRAIP, ATP6AP1, FBXO25, BBS1, C10orf53, SLC30A9, CARF, HM13, DOCK2, TGFBI, FLT3, PTBP1, CHEK1, ZBTB39, SLC35F3, IRF1, PDCD2, MED13L, RUBCN, TCF7L2, WSB2, GABBR1, RALGAPB, SP140L, C8orf74, PLEKHO1, PCSK6, HBS1L, CDIPT, FAM117A, TBC1D28, BAG1, CMIP, PDE1C, MICOS10, OTOP2, PLCH1, TGFB2, C14orf132, SIAH1, ZRANB3, GPC6, AP1G1, KIAA1549L, MOK, TNRC6A, TPM2, CAPRIN1, CPNE4, ESYT1, GSTM3, DBN1, DEK, SEC16B, RAB3B, SYTL5, CAPN8, MRNIP, MYO5A, MMP19, DUSP7, TM7SF3, RTKN, ATF5, GTF2H3, NF2, CLK4, MECR, NAV1, CACNA1D, IL17RD, SLC35E4, MBLAC1, ANGPTL4, KCNQ3, PANK1, PTDSS2, RNF8, POU2F3, ZNF248, BCL2L2, POLDIP3, RMDN1, ERAP2, BCAP29, TCTN1, GNAO1, GPHRB, RPS29, NRXN1, INO80D, KCTD7, RABGGTA, VAV3, SYT17, GEN1, PDPR, GLIPR2, BTNL2, KDM2A, CRYZL1, PIGA, CBR4, P2RY2, STARD4, TMEM120B, ABHD16A, ERC1, SPPL2A, UNC119B, RAD51C, NUP50, TIMCC, SLC39A1, CNTN2, SLC6A13, POGK, GUCD1, GALR1, MPIG6B, ARFGEF2, PPA2, SRSF6, AMBP, DCN, COL4A3, ARHGEF6, CALM1, CDH11, PGAP1, CLDN19, TMED10, KRAS, FBXO22, MYO18B, CLTCL1, ANAPC1, DENND5B, CTNND2, PYROXD1, UTP4, GTF2H2C, ADAMTS13, EEFSEC, HEMK1, ARNT, VN1R1, STING1, ZNF546, SKA3, ZC3H10, DDN, CORO1C, IRS2, MRPL42, TARBP2, CDK9, SLC17A1, SFT2D2, ZNF710, SGCE, IRF3, COG4, ZDHHC3, PRSS12, DYNLL1, GPR108, ZNF26, CHST9, PIWIL4, INPP5B, ENPP1, DCAF17, GFM1, ATXN1, PITPNB, C5orf22, OR1C1, ITSN1, ANPEP, ZNF618, RAPGEF6, PRTG, GLB1, NAA16, MSI2, JOSD1, NSFL1C, NUDT19, SLCO2A1, ZDBF2, SEC16A, NPHP4, PARP16, CXCL2, PRDM11, BCL2L10, SERF2, HLA-DOA, SYNJ1, RBM5, TTC6, CALB1, SAP30BP, CNBD2, FXR1, AHCYL2, URM1, ST3GAL4, ATXN3, SPOPL, CD244, RPL37, LSM8, PHC3, FAF1, TBC1D26, SNX18, ING1, KLHL15, WDR48, CCN4, MGME1, FUNDC2, ROS1, KHDC4, FAM20A, NOS1AP, CD160, NAA50, CEP83, SKAP2, BEND7, SLC30A1, DECR1, KICS2, ATP6V0A1, IRF6, SMIM14, PER3, GPHRA, IER5, FRMPD4, NME1, CAVIN4, DESI1, PRNP, PPP4R1, EIPR1, MYO18A, ITGB5, NOP9, CLEC10A, NEURL4, HGH1, RPAIN, SLF2, RNF175, LRP6, TAPT1, PLEKHG4, ZNF780B, NUDT14, POLR3A, SLC5A3, CLSTN1, SYNM, SAAL1, ITPRIPL2, ARID3B, IDH3A, ZNF559-ZNF177, FCGRT, HPCAL4, C4orf36, TBL2, THSD7A, HSBP1, FGF1, SUPT4H1, LOXL2, FLRT2, KCNH1, PDE4D, FAM131B, TADA3, GABARAPL1, NIPAL2, WIPI2, TIA1, USP7, PEX12, CRK, ZBTB5, ZNF180, LRP8, TOGARAM2, CPT2, LAMC2, SPIN2B, CADM1, ADAMTS4, NOP14, ATP5PB, HAPSTR1, DNAAF10, PDK1, EIF3L, MYH11, GRB7, PLEKHO2, SERAC1, BOD1, PRR15L, VPS26C, KBTBD8, WEE1, PCDHGA6
